Paper: PMC8637626
Source: Rummagene, which extracts columns of genes from supplementary tables. Genes are given as human symbols even where the study used another organism, and not in the table's order.

Column: Table_3.XLSX-Target_of_Down-regulated_miRNAs-Targets
Caption: targets were predicted for upregulated and downregulated miRNAs both by TargetScan7.1 and miRDBV6, respectively (**Supplementary Table 3**)  The targets of up- and down-regulated miRNAs predicted by targetscan7.1 and mirdbV6  Click here for additional data file
Genes (990): IP6K2 SIRPB1 PIK3C2A CALM2 BICD1 ACYP2 TEAD3 ORAI2 CBFB LMX1B ZNF439 HTR2A SRRM2 NRGN KRT222 USO1 EPS15 CCDC91 S1PR3 NEUROD2 ZNF831 FKBP7 APOBEC3D HTR5A C11orf21 MYPOP RGS4 SLC9A5 CLDN8 MAPK8IP3 SAMD10 KRT3 MIB1 NME4 PAQR9 C16orf95 JPH4 LCE3E CYTH3 NFYB CCT8 SF3A2 GNA13 C5orf15 MRPL44 STMN1 SPOCK3 ODAD1 TAOK1 AKTIP PIWIL1 CCDC97 ABCC4 CCDC86 TMUB2 CAMK2N2 NDC1 UBE2Z GPALPP1 BZW1 RHAG TMEM179B ACTL10 TMT1A NBPF3 FABP7 BRME1 ZNF544 SPRED3 URM1 HECTD2 CENPQ KLF4 STMND1 TSPAN7 P2RX6 PRKD2 POLR2J2 TIMD4 ATF1 LZTS3 PACS1 GPR17 ZNF45 OLFM3 ZNF800 SLC16A1 NEUROG1 PPP4C MPDZ POU2F2 RABGAP1L DCC CRB1 NAA50 CD84 TAF6 CALN1 PRKAR1B FBXO31 MRTO4 CREBRF ISLR DUSP5 ZNF28 RAD51B AXL TMED7 UGT2A3 LIG4 FAM81A CSGALNACT2 TSPYL5 COMT POGZ KRTAP4-6 FKBP10 MAP1A SMG1 FBXO41 HNRNPF RNF26 RD3 CALCR WDTC1 RNF185 LRTOMT CYP11B1 ARHGEF3 PDHX MAPK10 ZNF543 HES1 DNAJC11 C20orf202 NR1I3 BANF1 RAP1A GRHL1 IQSEC2 GRID2 CXCL13 FAM76A L1TD1 ZNF225 OCA2 DCBLD2 MPPED2 CHCHD4 SAMD4B GPR173 MIMS1 BUB1 CA9 USP48 NAPA DMWD CDH4 TAB1 SPATA2 KDM6A ACADM ANGPTL6 IFI6 ZNF667 HOXC5 RELL1 SURF4 FXN RAD23B ALG2 TP73 PA2G4 KRT78 EPHX3 ZBTB8A STRADB SDC3 MAP4K3 TNS1 COX7A2L PPP1R3E CDC23 TNRC18 SMG7 C14orf132 PSD ELAVL3 CHTF8 NFASC SCAI NPTXR WBP2NL RHPN2 FABP2 GAPDH MORN3 UNC13C ANAPC16 MAP3K5 PHF6 LCLAT1 BEGAIN SPRR2G TOMM34 SNX33 KCNC1 MIER1 C10orf90 TFPI ENTHD1 ASIC4 ZFP14 KLHL1 PPM1A PRKAR1A SRSF6 PHF8 STAC2 MAT1A CASQ2 PLEK2 CTDSP2 DNAJC12 ADCY9 KCTD15 ECT2L SCN3B KIF24 SDK1 RAB30 GATAD2B FOXN2 FNDC3B AQR PRDM16 USP43 FBXO40 ELOVL1 SAMD12 FHDC1 ZNF516 BMP7 STK39 PPP1R10 TTPA MAGI2 RING1 PAK1 KANSL2 LSM2 MCTP1 CUL4A OMG FBXW11 ZNF512B PELI3 FAM167B TAB3 ZNF329 VAMP2 USB1 KATNBL1 CSNK1A1 ACTG1 CRK PRKD1 REG3G TWF1 BMAL1 CNOT2 TPD52 WIPF2 CIDEB NUDT13 TTBK1 MTRF1L CSNK1A1L S1PR2 RBBP9 PRR13 NHLH1 DNAH12 LRIF1 CCDC157 ZNF337 METTL21A CCR9 CYYR1 CHST11 DAZ1 TMEM255A SCN4A RFX1 DPYSL5 SFRP2 HECTD3 ZNF676 STRAP SLC6A6 C10orf62 DPP6 ESPN C4orf46 HIRIP3 PPP1R12C FAM47E NPHS2 NCKIPSD CYSLTR2 NKTR ARID3B C5AR1 WDR45B ERF TMPRSS11A SEPTIN5 DIAPH1 HEYL TPRG1L ACMSD ARHGAP35 CABLES2 IQCK CRIP3 KCNE2 TTC7B UBXN4 GPR68 NMNAT2 CHGA RAB31 CFAP263 KAT2B NYAP1 ZNF618 DAZ2 FAM78A L1CAM MIDN ZNF763 KMT2E AKAP19 FAM131B CMPK2 OLFML1 RASSF4 ZNF844 RHOQ ATG4D FBXW7 KCNA1 CLDN9 MED4 ZNF728 KAT8 BCO2 SLC35E1 EREG DESI2 GIGYF1 OR12D3 VASH1 MTMR9 MAST3 STK40 TPMT CARNS1 TMEM174 NSG2 TPPP ENO2 MTOR RNF103 C3orf70 EFNA4 DLST TMPRSS15 FOXL1 SIPA1L2 ASZ1 HOXC6 SIRT2 CTIF TSC22D4 SIDT2 NABP1 WRN PLEKHG4B FAM53C ZKSCAN7 YWHAQ SPCS2 TAFA1 CLCF1 APOBEC3F CPNE3 SCAF1 PREP CIITA RNF169 TRIM66 MTMR10 ZNF584 EPDR1 SLC39A13 PPP2R1A CYBRD1 PLAAT5 ZBTB7A FCER1G SLC35D2 GLP1R MUC15 XDH FBXW5 ZNF681 RHOA NGFR GML GRIK3 SPRY4 RASD2 ELK1 SHOC2 SERINC5 DBNDD1 PDZRN3 CDAN1 CNTF PRPF38B LARP1 MN1 NRIP3 RBM44 NAALADL2 ACAP3 GCSAM WEE1 SNX10 AIF1L FNDC4 SIRT5 RARRES2 PRKACA IQSEC3 ARC PPP1R13L NUP160 SLC6A9 ARHGDIG NLRP12 BEND2 CIB2 STRN OR2H1 SLCO3A1 PDGFRB ZNF664 ZNF550 PGRMC2 ZIC2 TMEM170A CLDN11 ERGIC1 CALR HSPA4L ZNF440 ELK3 TMT1B ITFG1 SLC16A2 SLC6A17 GLIPR1L2 KCNJ10 MPRIP LLPH HYAL1 PAX5 NBR1 SLITRK6 PEX5L C11orf87 CSRP2 ATP2B4 LIAT1 TAFA3 E2F5 ZNF280B SVIL VSNL1 UBE2O GP2 SEPTIN3 SIRT1 FAM107A AKT3 TOM1L2 NCAM1 BTNL9 MIP SAMSN1 SLC7A1 FIZ1 PTPN5 PABPC5 RPRD1A IGFBP5 PLA2G12A ANKRD10 KCND1 ZNF257 NCR2 CDK19 SDE2 NCBP1 WDR64 TRAM2 CERS5 INSM1 NAP1L5 UNC13D GNAI2 CBLC ENTREP3 PRX CUEDC1 PEG10 AQP2 MOB1B IDI2 OSBPL8 E2F3 APOA5 COL9A2 BLNK SKIL SFXN5 SLC5A9 CAV2 NSUN7 KRT1 KRT85 AKAP5 DGUOK CD40LG NPPA RARB VPS26A PSMC4 CYB5B RIBC1 ATXN2L SRP9 SCIMP CCND2 MOB3A TET3 DAZ4 STXBP1 AZIN1 TAFA4 TLN1 BARHL1 SYNGAP1 GOLT1B TMTC3 SDHD PLA2G4A EMCN TRIM67 TTYH3 CTSW SLC25A23 PLA2G6 HSPA13 RNPS1 OXSR1 MED29 CAMKMT IYD FNBP1L QKI RHOJ PHYHIP KPNA3 CARD10 PHF5A FUT4 PPM1G HDAC7 SMARCC2 PGM2L1 TESK1 ZNF708 RALGAPB NOVA2 MYC MPP3 SOX17 KRTAP10-10 PHTF2 CYP46A1 LRRC10 IL17REL URI1 SLC23A3 FCGR2A CDV3 TNPO1 CDK16 CLVS1 SDC1 ZNF195 DOK2 FBXO6 FRMPD3 XIAP RPS6KA3 FAM47A MED1 KDELR3 PTGFR TAF15 VCAM1 FGF18 UNC119 NIPSNAP1 CNTFR ZZZ3 ADCY6 ARL6IP4 AGBL4 NCOR1 SH3BGRL3 CCDC69 ATP1B3 C10orf53 NREP NCDN CEACAM19 DES PLEKHS1 CD83 GPRC5B PIP4K2A RBM15B RASSF2 MARCKSL1 TRMT10A SNCB HIGD1A SGSM3 SYT4 IMPA2 FAM216A RRAS BMPR1A NFIX EEIG2 MAN2B1 IRAG2 WWP1 MAP2K1 MEP1A CCDC78 GALNT10 PRKACB SHC4 UBL4A PAAF1 CD74 BTNL8 GAB3 SPRED1 RAN KIRREL2 P2RY12 DACT2 TMOD2 SMPD3 SOX1 APOBEC3C CISH YY1 DAZ3 SHC1 LRP12 EEIG1 TRPV4 ST3GAL1 KANSL1L TM2D2 PHACTR2 MEX3C RPL32 SIGLEC10 SCN2B UBE2QL1 MYRIP RNF144B NHERF1 PRR23C KCNK10 SHISA6 ZDHHC3 NPTN CRACDL SRCAP SYP AP1G2 EIF3F ZNF587B PDE1C FMNL2 GNAQ C5orf24 BBS1 MORN4 TSPAN11 SEPHS1 OPN5 HCN3 ATP2C1 ZRANB2 EHMT2 KCNK17 PTPRT ZNF425 DPP9 WDR46 TNFAIP1 TNKS TRUB1 GORASP1 ADRB3 IGDCC3 CHAD CDR2L KNOP1 PGAM1 PPP2R1B ZFAT GTF2F2 SCRT2 MCM8 BCAR3 PIP4K2B N4BP2L2 EDIL3 CLDN5 TANGO2 ABHD15 PRKCG SORBS3 PRDM13 ADRA1A CA10 ADPRH DISP2 CTBP2 IL33 PCGF2 PER2 MZT2A BCAP31 APOA4 PROX2 AP3B1 SMIM3 PDCD10 RGS1 HMG20B FHL3 MYD88 CALB1 COL5A3 PPTC7 PRAP1 TSPAN31 CEP20 PPFIA4 PRELID2 BNC2 TTC9 ADAMTS10 PODN NCALD ABR SNX20 PGAM4 STIM1 NRSN1 NDST3 RTF1 MICAL1 SCAMP4 CORO2B ALX4 TMEM184A PRR11 MZT2B GPD1 ASIC1 EVI5L LUM CDCA5 PTBP1 HAPLN4 CD28 FGF1 LDLRAP1 SLC25A37 AKR7A2 EAF1 TKTL1 CHN2 CXCL14 OSBP2 MYOZ2 TBCC ITGAE LUZP1 TNRC6A HADHA SPRING1 PLA2G2F SCARB1 TSPAN18 LIMD1 ZNF518B PDE6H PCDHB4 TANC2 PHF2 INHBB MFF CPLX2 MSX1 SGIP1 C9orf152 VAT1 TRIM60 KHSRP ZNF286A DCP2 RBM14 CACNB1 FAM47B INSIG1 TSNARE1 SLC38A7 RAB11FIP1 LGI1 DCLK2 NPRL3 ICOS TMEM18 FZD5 GLRX PLAC8L1 KPNA4 LUZP4 PNLIPRP3 RNF20 HRH4 RNF128 MPZ TPO EGLN2 TRAPPC3L ASPN CBX6 KCNK3 OLFML2A LYSET STC1 NRF1 ZNF121 PLEKHF2 OTUD1 ITPRIP EYA2 PPARA ABHD17C NDUFA5 TMEM127 EDAR KLF3 SMIM20 SLC14A2 SLC27A4 VWA3A TNFSF12 TP53INP2 INHBA TOX MED9 UQCC6 HES2 RALGPS2 FHIP2A CDYL2 CD302 KAT7 AAK1 BCAR1 MAPK4 YARS1 ZNF629 FOXP4 FAM107B SUFU CTSZ IL36G TMEM47 RAP2A RAB1B SV2A ZNF609 MUC6 ALG12 ALS2 SPTB CD1E MSI1 ASPNAT SCARA3 GIPC3 BAZ2A ATP13A4 PIP5K1A MRPL35 TRIM3 CDIP1 ETNK1 ACE GAS1 FZD3 CERCAM HOGA1 MGLL NRG1 FKBP1A GGA3 AKIRIN1 MYLK2 KCNH7 PIGA YWHAZ PTP4A2 SLC35A1 FMR1 NUDT5 MAP6D1 NFATC4 ZBTB39 C2orf69 EDN3 HMMR UGT3A2 FAM47C RBM11 NELL2 MYF5 AGGF1 CDH12 SZT2 SCAMP5 TPM4 NRIP2 ZNF547 DEDD2 TBX10 NACC1 KBTBD4 DUSP22 ATF7IP2 HOXB5 USF2 RAB5B FASLG ZNRF3 TMEM67 HIP1 OAF TBPL2 CPA5 KSR2 SULF1
